Paper: PMC3282740
Source: Rummagene, which extracts columns of genes from supplementary tables. Genes are given as human symbols even where the study used another organism, and not in the table's order.

Column: pone.0031774.pdf-0-Unnamed_0
Genes (5): TRH, TFF2, CCK, VIP, CRH
